Paper: PMC5119973
Gene lists read by software from the paper's tables and supplementary files (Rummagene). Names were converted to human gene symbols, whatever the organism studied; row order is not kept.

Column: CAM4-5-3176-s001.docx-0-a
Caption: Figure S1. Oxidative biotransformation pathways of regorafenib10. Figure S2. Effects of regorafenib and its metabolites M‐2 and M‐5 on the growth of human tumor xenografts in mice. Table S1. Biochemical kinase selectivity profiles of regorafenib, M‐2, and M‐5. Part a lists kinases with K d values ≤ 100 nmol/L for at least one compound. Table S2. Growth inhibition of human colorectal cancer (HT‐29) and breast cancer (MDA‐MB‐231) xenografts in mice by regorafenib, M‐2, and M‐5  Click here for additional data file
Genes (33): EPHA6 KIT CSF1R HIPK4 RET EPHA8 TNNI3K FLT1 PDGFRA MAPK15 SLK MKNK2 FLT3 MAPK9 MAP2K5 BRAF TNIK MAP3K19 DDR1 CDK8 KDR MAP3K20 MUSK MAP4K4 PDGFRB RAF1 STK10 CDKL2 FRK DDR2 TAOK3 NTRK3 FLT4

Column: CAM4-5-3176.nxml--Kinase_target
Genes (5): KDR BRAF FGFR2 FLT4 KIT
